Paper: PMC7646741 (part 4 of 5)
Source: Rummagene, which extracts columns of genes from supplementary tables. Genes are given as human symbols even where the study used another organism, and not in the table's order.

Column: NIHMS1639299-supplement-2.xlsx-3-SignificantBioPathways-Unnamed_224
Caption: groups based on 5-year overall survival (the full list of DEGs is presented in **appendix 2**)
Genes (9): KLRC4-KLRK1, FGG, HDAC7, RPL12, PGK2, CLDN6, XBP1, MPZL3, H4C14

Column: NIHMS1639299-supplement-2.xlsx-3-SignificantBioPathways-Unnamed_225
Caption: groups based on 5-year overall survival (the full list of DEGs is presented in **appendix 2**)
Genes (9): RPL13, KLRF2, FIBP, MUC5AC, PHF23, CLDN7, H4C15, HDAC8, ZAP70

Column: NIHMS1639299-supplement-2.xlsx-3-SignificantBioPathways-Unnamed_226
Caption: groups based on 5-year overall survival (the full list of DEGs is presented in **appendix 2**)
Genes (9): H4C16, FKBP1A, MYF5, CLDN8, RPL13A, ZBTB1, KLRK1, HDAC9, PHYHIP

Column: NIHMS1639299-supplement-2.xlsx-3-SignificantBioPathways-Unnamed_227
Caption: groups based on 5-year overall survival (the full list of DEGs is presented in **appendix 2**)
Genes (9): ZBTB16, HDGF, FKBP1B, HLA-G, CLDN9, PI4K2A, RPL14, MYH11, LAT

Column: NIHMS1639299-supplement-2.xlsx-3-SignificantBioPathways-Unnamed_228
Caption: groups based on 5-year overall survival (the full list of DEGs is presented in **appendix 2**)
Genes (9): MYO1E, HLX, HELT, PIK3C3, FLNA, CLEC4A, ZBTB46, LAT2, RPL15

Column: NIHMS1639299-supplement-2.xlsx-3-SignificantBioPathways-Unnamed_229
Caption: groups based on 5-year overall survival (the full list of DEGs is presented in **appendix 2**)
Genes (9): NCAN, CLEC4D, PIK3CA, HMG20A, LAX1, RPL17, FLRT3, HES1, ZBTB7A

Column: NIHMS1639299-supplement-2.xlsx-3-SignificantBioPathways-Unnamed_230
Caption: groups based on 5-year overall survival (the full list of DEGs is presented in **appendix 2**)
Genes (9): NDNF, RPL18, ZC3H8, PIK3CB, HES3, LBP, FNDC3A, CLEC4E, HMGB1

Column: NIHMS1639299-supplement-2.xlsx-3-SignificantBioPathways-Unnamed_231
Caption: groups based on 5-year overall survival (the full list of DEGs is presented in **appendix 2**)
Genes (9): HES5, RPL18A, FOXF1, PIK3R4, HMGB3, NF1, LCK, ZEB1, CLEC4M

Column: NIHMS1639299-supplement-2.xlsx-3-SignificantBioPathways-Unnamed_232
Caption: groups based on 5-year overall survival (the full list of DEGs is presented in **appendix 2**)
Genes (9): RPL19, HES6, ZFPM1, CLEC7A, HNF1B, FOXN1, NFKB2, LCP1, PINK1

Column: NIHMS1639299-supplement-2.xlsx-3-SignificantBioPathways-Unnamed_233
Caption: groups based on 5-year overall survival (the full list of DEGs is presented in **appendix 2**)
Genes (9): PLEKHM1, CLIC1, RPL21, HES7, FOXP1, ZNF675, HOOK3, LCP2, NID1

Column: NIHMS1639299-supplement-2.xlsx-3-SignificantBioPathways-Unnamed_234
Caption: groups based on 5-year overall survival (the full list of DEGs is presented in **appendix 2**)
Genes (8): PLOD2, NID2, FOXP3, CLSTN1, HEXIM1, HOPX, RPL22, LEF1

Column: NIHMS1639299-supplement-2.xlsx-3-SignificantBioPathways-Unnamed_235
Caption: groups based on 5-year overall survival (the full list of DEGs is presented in **appendix 2**)
Genes (8): RPL23, NOX1, HOXA2, LEP, FUT7, CLSTN2, PNPO, HEXIM2

Column: NIHMS1639299-supplement-2.xlsx-3-SignificantBioPathways-Unnamed_236
Caption: groups based on 5-year overall survival (the full list of DEGs is presented in **appendix 2**)
Genes (8): HOXA5, HEY1, FYN, LEPR, RPL23A, NOXO1, PPARGC1A, CLSTN3

Column: NIHMS1639299-supplement-2.xlsx-3-SignificantBioPathways-Unnamed_237
Caption: groups based on 5-year overall survival (the full list of DEGs is presented in **appendix 2**)
Genes (8): PPY, FZD5, LFNG, NPHS1, HOXA7, BLOC1S4, HEY2, RPL24

Column: NIHMS1639299-supplement-2.xlsx-3-SignificantBioPathways-Unnamed_238
Caption: groups based on 5-year overall survival (the full list of DEGs is presented in **appendix 2**)
Genes (8): CNTN1, FZD7, PRKAA1, RPL26, HOXA9, LGALS1, HEYL, NPNT

Column: NIHMS1639299-supplement-2.xlsx-3-SignificantBioPathways-Unnamed_239
Caption: groups based on 5-year overall survival (the full list of DEGs is presented in **appendix 2**)
Genes (8): LIG4, CNTN2, HJV, RPL26L1, HOXB8, FZD8, PRKAA2, NR2E1

Column: NIHMS1639299-supplement-2.xlsx-3-SignificantBioPathways-Unnamed_240
Caption: groups based on 5-year overall survival (the full list of DEGs is presented in **appendix 2**)
Genes (8): LILRB1, CNTN3, HHEX, OLFML2A, RPL27, HPN, PRKAB1, GAS6

Column: NIHMS1639299-supplement-2.xlsx-3-SignificantBioPathways-Unnamed_241
Caption: groups based on 5-year overall survival (the full list of DEGs is presented in **appendix 2**)
Genes (8): IAPP, RPL27A, HIC1, PRKAB2, GATA1, LRRC8A, CNTN4, P4HA1

Column: NIHMS1639299-supplement-2.xlsx-3-SignificantBioPathways-Unnamed_242
Caption: groups based on 5-year overall survival (the full list of DEGs is presented in **appendix 2**)
Genes (8): GATA3, PRKAG1, HIF1A, ID1, CNTN5, RPL28, PDGFA, LTBR

Column: NIHMS1639299-supplement-2.xlsx-3-SignificantBioPathways-Unnamed_243
Caption: groups based on 5-year overall survival (the full list of DEGs is presented in **appendix 2**)
Genes (8): CNTN6, LY6D, HIF1AN, PRKAG2, RPL29, PDGFB, GCNT1, ID2

Column: NIHMS1639299-supplement-2.xlsx-3-SignificantBioPathways-Unnamed_244
Caption: groups based on 5-year overall survival (the full list of DEGs is presented in **appendix 2**)
Genes (8): GLDN, PECAM1, RPL3, PRKAG3, LY9, CNTNAP1, ID3, HINFP

Column: NIHMS1639299-supplement-2.xlsx-3-SignificantBioPathways-Unnamed_245
Caption: groups based on 5-year overall survival (the full list of DEGs is presented in **appendix 2**)
Genes (8): HIPK2, LYL1, ID4, GLI3, PRKD2, RPL30, PLG, CNTNAP2

Column: NIHMS1639299-supplement-2.xlsx-3-SignificantBioPathways-Unnamed_246
Caption: groups based on 5-year overall survival (the full list of DEGs is presented in **appendix 2**)
Genes (8): CNTNAP3, H1-5, PRKG1, RPL31, IFNA2, PLOD3, GNAS, LYN

Column: NIHMS1639299-supplement-2.xlsx-3-SignificantBioPathways-Unnamed_247
Caption: groups based on 5-year overall survival (the full list of DEGs is presented in **appendix 2**)
Genes (8): GOLPH3, MAFB, POMT1, IFNB1, RPL32, H1-2, CNTNAP3B, PSEN1

Column: NIHMS1639299-supplement-2.xlsx-3-SignificantBioPathways-Unnamed_248
Caption: groups based on 5-year overall survival (the full list of DEGs is presented in **appendix 2**)
Genes (8): IFNG, MALT1, H1-3, CNTNAP4, PTPN22, RPL34, GPA33, POSTN

Column: NIHMS1639299-supplement-2.xlsx-3-SignificantBioPathways-Unnamed_249
Caption: groups based on 5-year overall survival (the full list of DEGs is presented in **appendix 2**)
Genes (8): ADGRV1, RPL35, H1-4, MEF2C, IFRD1, CNTNAP5, RAB12, PRDX4

Column: NIHMS1639299-supplement-2.xlsx-3-SignificantBioPathways-Unnamed_250
Caption: groups based on 5-year overall survival (the full list of DEGs is presented in **appendix 2**)
Genes (8): COL12A1, PRSS1, RAB1A, GRID2, RPL35A, MERTK, IGF1, HIVEP1

Column: NIHMS1639299-supplement-2.xlsx-3-SignificantBioPathways-Unnamed_251
Caption: groups based on 5-year overall survival (the full list of DEGs is presented in **appendix 2**)
Genes (8): HMG20A, MFNG, HBB, RPL36, COL13A1, IGFBP5, PRSS2, RAB1B

Column: NIHMS1639299-supplement-2.xlsx-3-SignificantBioPathways-Unnamed_252
Caption: groups based on 5-year overall survival (the full list of DEGs is presented in **appendix 2**)
Genes (8): RAB23, HLA-E, RPL36A, MICA, PTK2, HMGA2, IHH, COL14A1

Column: NIHMS1639299-supplement-2.xlsx-3-SignificantBioPathways-Unnamed_253
Caption: groups based on 5-year overall survival (the full list of DEGs is presented in **appendix 2**)
Genes (7): RAB24, RPL37, PXDN, MICB, HMGB1, COL15A1, IL13

Column: NIHMS1639299-supplement-2.xlsx-3-SignificantBioPathways-Unnamed_254
Caption: groups based on 5-year overall survival (the full list of DEGs is presented in **appendix 2**)
Genes (8): RPL37A, HMX1, RAB33B, RAMP2, COL16A1, MILR1, IL18, HSH2D

Column: NIHMS1639299-supplement-2.xlsx-3-SignificantBioPathways-Unnamed_255
Caption: groups based on 5-year overall survival (the full list of DEGs is presented in **appendix 2**)
Genes (7): RECK, RPL38, HSPB1, HNF1B, COL17A1, IL1B, MLH1

Column: NIHMS1639299-supplement-2.xlsx-3-SignificantBioPathways-Unnamed_256
Caption: groups based on 5-year overall survival (the full list of DEGs is presented in **appendix 2**)
Genes (8): HNRNPA2B1, HSPD1, COL18A1, KMT2E, IFNL1, RIC8A, RAB7A, RPL39

Column: NIHMS1639299-supplement-2.xlsx-3-SignificantBioPathways-Unnamed_257
Caption: groups based on 5-year overall survival (the full list of DEGs is presented in **appendix 2**)
Genes (8): MRGPRX2, IL4, COL19A1, HNRNPK, RPL3L, RB1CC1, RIPK1, ICAM1

Column: NIHMS1639299-supplement-2.xlsx-3-SignificantBioPathways-Unnamed_258
Caption: groups based on 5-year overall survival (the full list of DEGs is presented in **appendix 2**)
Genes (8): COL28A1, RPL4, RBM18, IL4R, RIPK3, HOMEZ, ICAM2, MS4A1

Column: NIHMS1639299-supplement-2.xlsx-3-SignificantBioPathways-Unnamed_259
Caption: groups based on 5-year overall survival (the full list of DEGs is presented in **appendix 2**)
Genes (8): REEP2, ICAM3, RPL41, COL3A1, IL6, SCX, HOPX, MSH2

Column: NIHMS1639299-supplement-2.xlsx-3-SignificantBioPathways-Unnamed_260
Caption: groups based on 5-year overall survival (the full list of DEGs is presented in **appendix 2**)
Genes (8): HOXA2, MSH6, SERAC1, INHA, COL4A3, REP15, RPL5, ICAM4

Column: NIHMS1639299-supplement-2.xlsx-3-SignificantBioPathways-Unnamed_261
Caption: groups based on 5-year overall survival (the full list of DEGs is presented in **appendix 2**)
Genes (8): INHBA, ICAM5, RFWD3, HOXA7, MT1G, SERPINB5, RPL6, COL4A6

Column: NIHMS1639299-supplement-2.xlsx-3-SignificantBioPathways-Unnamed_262
Caption: groups based on 5-year overall survival (the full list of DEGs is presented in **appendix 2**)
Genes (8): SERPINE1, RGS19, INPP5D, MYH9, HOXB3, RPL7, COL5A1, ICOS

Column: NIHMS1639299-supplement-2.xlsx-3-SignificantBioPathways-Unnamed_263
Caption: groups based on 5-year overall survival (the full list of DEGs is presented in **appendix 2**)
Genes (8): NBN, COL5A3, SERPINF2, ICOSLG, RHEB, INPP5F, HOXB4, RPL7A

Column: NIHMS1639299-supplement-2.xlsx-3-SignificantBioPathways-Unnamed_264
Caption: groups based on 5-year overall survival (the full list of DEGs is presented in **appendix 2**)
Genes (8): HOXC8, RPL8, NCK1, INPP5J, IFNA1, RIMS3, COL6A1, SERPINH1

Column: NIHMS1639299-supplement-2.xlsx-3-SignificantBioPathways-Unnamed_265
Caption: groups based on 5-year overall survival (the full list of DEGs is presented in **appendix 2**)
Genes (8): RNF185, RPL9, SFRP2, COL6A2, HOXD8, NCK2, INSIG1, IFNA10

Column: NIHMS1639299-supplement-2.xlsx-3-SignificantBioPathways-Unnamed_266
Caption: groups based on 5-year overall survival (the full list of DEGs is presented in **appendix 2**)
Genes (8): HOXD9, NCR1, RNF41, RPLP0, IQCB1, IFNA13, SH3PXD2B, COL6A3

Column: NIHMS1639299-supplement-2.xlsx-3-SignificantBioPathways-Unnamed_267
Caption: groups based on 5-year overall survival (the full list of DEGs is presented in **appendix 2**)
Genes (8): NCSTN, SMOC2, HSBP1, IFNA14, RPS27A, IRF1, RPLP1, COL6A5

Column: NIHMS1639299-supplement-2.xlsx-3-SignificantBioPathways-Unnamed_268
Caption: groups based on 5-year overall survival (the full list of DEGs is presented in **appendix 2**)
Genes (8): COL6A6, RPLP2, IFNA16, IRX3, HSF1, SNCA, RPTOR, NDRG1

Column: NIHMS1639299-supplement-2.xlsx-3-SignificantBioPathways-Unnamed_269
Caption: groups based on 5-year overall survival (the full list of DEGs is presented in **appendix 2**)
Genes (8): RRAGA, HSF4, ISL1, IFNA17, RPS10, SOX9, NEDD4, COL7A1

Column: NIHMS1639299-supplement-2.xlsx-3-SignificantBioPathways-Unnamed_270
Caption: groups based on 5-year overall survival (the full list of DEGs is presented in **appendix 2**)
Genes (8): NFAM1, RPS11, ISL2, RRAGB, IFNA2, ID1, COL8A1, SPARC

Column: NIHMS1639299-supplement-2.xlsx-3-SignificantBioPathways-Unnamed_271
Caption: groups based on 5-year overall survival (the full list of DEGs is presented in **appendix 2**)
Genes (8): RRAGC, SPINK5, COL8A2, IFNA21, NHEJ1, RPS12, ID2, ITGAV

Column: NIHMS1639299-supplement-2.xlsx-3-SignificantBioPathways-Unnamed_272
Caption: groups based on 5-year overall survival (the full list of DEGs is presented in **appendix 2**)
Genes (8): ITGB1, NKAP, ID3, SPINT1, RPS13, IFNA4, COMP, RRAGD

Column: NIHMS1639299-supplement-2.xlsx-3-SignificantBioPathways-Unnamed_273
Caption: groups based on 5-year overall survival (the full list of DEGs is presented in **appendix 2**)
Genes (8): RPS14, S100A8, ITGB1BP1, NKX2-3, IFNA5, CORO1A, SPOCK2, ID4

Column: NIHMS1639299-supplement-2.xlsx-3-SignificantBioPathways-Unnamed_274
Caption: groups based on 5-year overall survival (the full list of DEGs is presented in **appendix 2**)
Genes (8): SPP1, RPS15, IFNA6, NMRK2, S100A9, NLRC3, IFI16, CREBBP

Column: NIHMS1639299-supplement-2.xlsx-3-SignificantBioPathways-Unnamed_275
Caption: groups based on 5-year overall survival (the full list of DEGs is presented in **appendix 2**)
Genes (8): CRISP2, SCN1A, IFI27, IFNA7, ITGB3, NOTCH2, SULF1, RPS15A

Column: NIHMS1639299-supplement-2.xlsx-3-SignificantBioPathways-Unnamed_276
Caption: groups based on 5-year overall survival (the full list of DEGs is presented in **appendix 2**)
Genes (8): CRNN, SERPINB10, RPS16, IFNG, NR4A3, IFNA8, SULF2, ITM2C

Column: NIHMS1639299-supplement-2.xlsx-3-SignificantBioPathways-Unnamed_277
Caption: groups based on 5-year overall survival (the full list of DEGs is presented in **appendix 2**)
Genes (8): IFNAR1, ITPKB, IGBP1, SESN2, NTRK1, RPS17, CRTAM, TEX14

Column: NIHMS1639299-supplement-2.xlsx-3-SignificantBioPathways-Unnamed_278
Caption: groups based on 5-year overall survival (the full list of DEGs is presented in **appendix 2**)
Genes (8): IKZF1, SFRP4, RPS18, IFNB1, JAG1, CSF3R, TGFB1, ONECUT1

Column: NIHMS1639299-supplement-2.xlsx-3-SignificantBioPathways-Unnamed_279
Caption: groups based on 5-year overall survival (the full list of DEGs is presented in **appendix 2**)
Genes (8): P2RX7, TGFB2, JAK3, CSRP1, RPS19, IL1B, IFNE, SH3GLB1

Column: NIHMS1639299-supplement-2.xlsx-3-SignificantBioPathways-Unnamed_280
Caption: groups based on 5-year overall survival (the full list of DEGs is presented in **appendix 2**)
Genes (8): TGFBI, IMPACT, SIRT2, CSTA, IFNG, RPS2, JDP2, PATZ1

Column: NIHMS1639299-supplement-2.xlsx-3-SignificantBioPathways-Unnamed_281
Caption: groups based on 5-year overall survival (the full list of DEGs is presented in **appendix 2**)
Genes (8): CCN2, IFNK, PAX1, TGFBR1, SLC1A3, KANK1, RPS20, INSM1

Column: NIHMS1639299-supplement-2.xlsx-3-SignificantBioPathways-Unnamed_282
Caption: groups based on 5-year overall survival (the full list of DEGs is presented in **appendix 2**)
Genes (8): KATNA1, CTNNA1, PI4K2A, THBS1, SLC1A4, IFNW1, RPS21, IRF2

Column: NIHMS1639299-supplement-2.xlsx-3-SignificantBioPathways-Unnamed_283
Caption: groups based on 5-year overall survival (the full list of DEGs is presented in **appendix 2**)
Genes (8): THSD4, PIK3CD, KCTD11, IGSF5, CTNNA2, IRF2BPL, SLC22A3, RPS23

Column: NIHMS1639299-supplement-2.xlsx-3-SignificantBioPathways-Unnamed_284
Caption: groups based on 5-year overall survival (the full list of DEGs is presented in **appendix 2**)
Genes (8): IGSF9, IRF3, SLC25A19, TIMP1, PIK3CG, CTNNA3, KIAA0319, RPS24

Column: NIHMS1639299-supplement-2.xlsx-3-SignificantBioPathways-Unnamed_285
Caption: groups based on 5-year overall survival (the full list of DEGs is presented in **appendix 2**)
Genes (8): IGSF9B, TIMP2, RPS25, SLC35B3, CTNNAL1, IRF7, TMEM131L, PIK3R1

Column: NIHMS1639299-supplement-2.xlsx-3-SignificantBioPathways-Unnamed_286
Caption: groups based on 5-year overall survival (the full list of DEGs is presented in **appendix 2**)
Genes (8): KLF13, PKNOX1, TLL1, IRF8, CTNNB1, IL12B, SLC35C1, RPS26

Column: NIHMS1639299-supplement-2.xlsx-3-SignificantBioPathways-Unnamed_287
Caption: groups based on 5-year overall survival (the full list of DEGs is presented in **appendix 2**)
Genes (8): TLL2, CTNND1, PLA2G2D, IL15, RPS27, SLC37A4, ISL1, KLK8

Column: NIHMS1639299-supplement-2.xlsx-3-SignificantBioPathways-Unnamed_288
Caption: groups based on 5-year overall survival (the full list of DEGs is presented in **appendix 2**)
Genes (8): PLA2G3, IL18R1, TMPRSS6, RPS27A, SLC6A1, KRAS, CTNND2, ISX

Column: NIHMS1639299-supplement-2.xlsx-3-SignificantBioPathways-Unnamed_289
Caption: groups based on 5-year overall survival (the full list of DEGs is presented in **appendix 2**)
Genes (8): CTPS1, RPS28, JARID2, SLCO1A2, PLCG2, LBX1, IL1B, TNC

Column: NIHMS1639299-supplement-2.xlsx-3-SignificantBioPathways-Unnamed_290
Caption: groups based on 5-year overall survival (the full list of DEGs is presented in **appendix 2**)
Genes (8): CTTN, SMURF1, TNF, PLCL2, JAZF1, LDB1, IL1RAPL1, RPS29

Column: NIHMS1639299-supplement-2.xlsx-3-SignificantBioPathways-Unnamed_291
Caption: groups based on 5-year overall survival (the full list of DEGs is presented in **appendix 2**)
Genes (8): CUZD1, TNFRSF11B, SNAP29, LEO1, RPS3, IL2, POLM, JDP2

Column: NIHMS1639299-supplement-2.xlsx-3-SignificantBioPathways-Unnamed_292
Caption: groups based on 5-year overall survival (the full list of DEGs is presented in **appendix 2**)
Genes (8): CX3CL1, IL23A, RPS3A, TNR, SNAPIN, AJUBA, POU1F1, LGALS1

Column: NIHMS1639299-supplement-2.xlsx-3-SignificantBioPathways-Unnamed_293
Caption: groups based on 5-year overall survival (the full list of DEGs is presented in **appendix 2**)
Genes (7): RPS4X, SNF8, POU2F2, IL4, JUN, LILRB1, CX3CR1

Column: NIHMS1639299-supplement-2.xlsx-3-SignificantBioPathways-Unnamed_294
Caption: groups based on 5-year overall survival (the full list of DEGs is presented in **appendix 2**)
Genes (8): TNXB, JUNB, CXADR, LILRB3, PPBP, IL6, RPS4Y1, SNRPB

Column: NIHMS1639299-supplement-2.xlsx-3-SignificantBioPathways-Unnamed_295
Caption: groups based on 5-year overall survival (the full list of DEGs is presented in **appendix 2**)
Genes (8): CXCL12, JUND, TPSAB1, LILRB4, IL7, RPS5, PPP3CA, SNRPB2

Column: NIHMS1639299-supplement-2.xlsx-3-SignificantBioPathways-Unnamed_296
Caption: groups based on 5-year overall survival (the full list of DEGs is presented in **appendix 2**)
Genes (8): KANK2, PPP3CB, TTR, SNRPD1, LIMD1, RPS6, IL7R, CXCR3

Column: NIHMS1639299-supplement-2.xlsx-3-SignificantBioPathways-Unnamed_297
Caption: groups based on 5-year overall survival (the full list of DEGs is presented in **appendix 2**)
Genes (8): ILK, SNRPF, VCAM1, KAT5, ACKR3, PREX1, LIN28A, RPS7

Column: NIHMS1639299-supplement-2.xlsx-3-SignificantBioPathways-Unnamed_298
Caption: groups based on 5-year overall survival (the full list of DEGs is presented in **appendix 2**)
Genes (8): PRF1, LINGO1, VCAN, SNTG1, INS, KCNIP3, RPS8, CYFIP2

Column: NIHMS1639299-supplement-2.xlsx-3-SignificantBioPathways-Unnamed_299
Caption: groups based on 5-year overall survival (the full list of DEGs is presented in **appendix 2**)
Genes (8): KDM1A, IRF1, LMX1A, PRG3, VIT, RPS9, SNX14, CYP1B1

Column: NIHMS1639299-supplement-2.xlsx-3-SignificantBioPathways-Unnamed_300
Caption: groups based on 5-year overall survival (the full list of DEGs is presented in **appendix 2**)
Genes (8): LPAR1, SPATA18, CYP26B1, IRF4, PRKCB, KDM2B, VTN, RPSA

Column: NIHMS1639299-supplement-2.xlsx-3-SignificantBioPathways-Unnamed_301
Caption: groups based on 5-year overall survival (the full list of DEGs is presented in **appendix 2**)
Genes (8): KDM5A, ITGA2B, CCN1, LRP1, SQSTM1, RTP1, VWA1, PRKCD

Column: NIHMS1639299-supplement-2.xlsx-3-SignificantBioPathways-Unnamed_302
Caption: groups based on 5-year overall survival (the full list of DEGs is presented in **appendix 2**)
Genes (8): ITGA4, DAB1, RTP2, LRP4, SRPX, KLF10, PRKCE, VWF

Column: NIHMS1639299-supplement-2.xlsx-3-SignificantBioPathways-Unnamed_303
Caption: groups based on 5-year overall survival (the full list of DEGs is presented in **appendix 2**)
Genes (8): STAM, DAG1, LRP5, WASHC1, RTP3, KLF11, ITGA5, PRKDC

Column: NIHMS1639299-supplement-2.xlsx-3-SignificantBioPathways-Unnamed_304
Caption: groups based on 5-year overall survival (the full list of DEGs is presented in **appendix 2**)
Genes (8): KLF12, STAM2, ITGA7, LRRC17, WNT3A, DCHS1, PRLR, RTP4

Column: NIHMS1639299-supplement-2.xlsx-3-SignificantBioPathways-Unnamed_305
Caption: groups based on 5-year overall survival (the full list of DEGs is presented in **appendix 2**)
Genes (8): DCHS2, ITGA8, LSM1, STAT2, SAMM50, KLF16, PSEN1, WT1

Column: NIHMS1639299-supplement-2.xlsx-3-SignificantBioPathways-Unnamed_306
Caption: groups based on 5-year overall survival (the full list of DEGs is presented in **appendix 2**)
Genes (7): DDOST, PSMB10, KLF17, ITGAD, SCARB2, LTF, STBD1

Column: NIHMS1639299-supplement-2.xlsx-3-SignificantBioPathways-Unnamed_307
Caption: groups based on 5-year overall survival (the full list of DEGs is presented in **appendix 2**)
Genes (7): STK11, ITGAL, LYN, KLF4, SDCBP, DDR1, PTGER4

Column: NIHMS1639299-supplement-2.xlsx-3-SignificantBioPathways-Unnamed_308
Caption: groups based on 5-year overall survival (the full list of DEGs is presented in **appendix 2**)
Genes (7): KLF5, ITGAV, PTK2B, STK32A, MAD2L2, SEC61A1, DDR2

Column: NIHMS1639299-supplement-2.xlsx-3-SignificantBioPathways-Unnamed_309
Caption: groups based on 5-year overall survival (the full list of DEGs is presented in **appendix 2**)
Genes (7): DEFB118, SEC61B, LCOR, MAFB, STOM, ITGAX, PTPN2

Column: NIHMS1639299-supplement-2.xlsx-3-SignificantBioPathways-Unnamed_310
Caption: groups based on 5-year overall survival (the full list of DEGs is presented in **appendix 2**)
Genes (7): ITGB1, STX12, DGCR2, LEF1, SEC61G, MAG, PTPN22

Column: NIHMS1639299-supplement-2.xlsx-3-SignificantBioPathways-Unnamed_311
Caption: groups based on 5-year overall survival (the full list of DEGs is presented in **appendix 2**)
Genes (7): DGCR6, PTPRC, ITGB2, SEC62, LEFTY1, STX17, MAPK1

Column: NIHMS1639299-supplement-2.xlsx-3-SignificantBioPathways-Unnamed_312
Caption: groups based on 5-year overall survival (the full list of DEGs is presented in **appendix 2**)
Genes (7): SEC63, LEP, ITGB3, SUPT3H, DLC1, MBD1, PYCARD

Column: NIHMS1639299-supplement-2.xlsx-3-SignificantBioPathways-Unnamed_313
Caption: groups based on 5-year overall survival (the full list of DEGs is presented in **appendix 2**)
Genes (7): TBC1D17, SIX2, LILRB4, ITGB5, MBNL3, DLG1, PYDC1

Column: NIHMS1639299-supplement-2.xlsx-3-SignificantBioPathways-Unnamed_314
Caption: groups based on 5-year overall survival (the full list of DEGs is presented in **appendix 2**)
Genes (7): RAB27A, LMCD1, ITGB7, MBP, SIX3, TBC1D25, DLG5

Column: NIHMS1639299-supplement-2.xlsx-3-SignificantBioPathways-Unnamed_315
Caption: groups based on 5-year overall survival (the full list of DEGs is presented in **appendix 2**)
Genes (7): MECP2, SLC11A1, ITK, RAG1, DLL4, LMO1, TBC1D5

Column: NIHMS1639299-supplement-2.xlsx-3-SignificantBioPathways-Unnamed_316
Caption: groups based on 5-year overall survival (the full list of DEGs is presented in **appendix 2**)
Genes (6): TCIRG1, DNAJA3, RAG2, ITPKB, MED1, SLC25A6

Column: NIHMS1639299-supplement-2.xlsx-3-SignificantBioPathways-Unnamed_317
Caption: groups based on 5-year overall survival (the full list of DEGs is presented in **appendix 2**)
Genes (7): JAG2, LRP8, MED28, TEAD4, RASGRP1, DNAJB6, SMURF1

Column: NIHMS1639299-supplement-2.xlsx-3-SignificantBioPathways-Unnamed_318
Caption: groups based on 5-year overall survival (the full list of DEGs is presented in **appendix 2**)
Genes (7): SNF8, RBPJ, TECPR1, MAD2L2, DOCK2, MEIS1, JAM2
